Source: Rummagene, which extracts columns of genes from supplementary tables. Genes are given as human symbols even where the study used another organism, and not in the table's order.

Genes (2426): GOLGA7, LRPPRC, KTN1, IRF2BP2, KLK6, DUSP11, CDC37L1, SCAF1, MRPS10, PPIL3, HDHD5, CACYBP, GAS2L1, ASS1, SF3B6, WDR33, RTRAF, LURAP1L, F12, CDK16, PUS1, LSM8, PDLIM1, C5orf15, PCBD1, GTF2F2, RPL10A, STRBP, HTATSF1, F2RL1, ARHGEF1, PUM2, ACD, PFDN2, SF3B2, PLCB4, S100A11, RPL11, IRF3, ARHGAP4, COX5A, PTPN11, SLC1A5, WDR26, PLK2, WDR24, RPS9, COLGALT1, EMP3, SKP1, TMEM87B, IMPDH1, CNIH4, ADSS2, KARS1, CNDP2, EXOSC5, PPM1G, MRPS2, HNRNPAB, MSI2, GORASP2, MPHOSPH10, NDUFAF8, KCTD3, ENO2, MTCH2, MTX1, EGLN2, BCL2L1, TMEM33, CUTA, AZIN1, NDUFAF3, TRIM28, SSRP1, LMAN2, GNG5, SMPD4, CHMP3, BAG1, SS18L2, ANP32A, MED25, DNPEP, TMEM165, RAMAC, RILPL2, C19orf33, ZNF544, GDF15, RPL12, RPL6, UQCRC1, NDUFB9, DLST, HSPA4, ABCA7, SRD5A3, COMMD6, NME4, ODF2, TDP2, GGH, SNRPA, GRB7, FARSA, SELENOW, WDR12, CIAO2A, IFNGR1, TBCC, FXYD5, NBDY, DEK, ANKLE2, CS, C1orf52, LIF, SH3GLB1, BAG5, PPM1B, NDUFA3, NHP2, PSMD1, DDX42, CUL1, NCBP2AS2, NUDT21, PTBP3, SAC3D1, CALU, NTPCR, TBC1D7, ELOB, NDUFB10, TGS1, HLA-DPA1, CPSF6, MTHFD1, RPA3, VPS26B, SCML1, MACROD1, SORT1, PPP1R11, RPS17, EGFL7, TXNRD1, NCKAP1, SUPT7L, NAP1L1, THEM6, TFG, ATP1B1, IRAK1, KRAS, PGK1, GCHFR, PFKP, ATIC, CLIC1, TFAP2A, DLGAP4, OSTC, ATRAID, EBPL, RPS6, PELI1, EIF3K, RSL24D1, ATP5MF, ANXA4, CDCP1, PSMD8, ST6GALNAC4, MYG1, CNOT8, RBM42, PSMC5, SPTSSB, RHEB, STOM, NR2C2AP, SLC6A14, UBN1, ENSA, PYCARD, RRP7A, UBE2T, DPY30, MAP2K3, STAG2, ENTPD8, DCTPP1, COPS8, FBXO2, TUBA1C, PLGRKT, EIPR1, RABEPK, LRRC58, TM9SF1, RAB9A, IARS1, PSMB8, OSBP, FN1, ZDHHC9, PPIC, TRIM24, DMAC1, EPRS1, TMEM141, IGFL2, C2, POLR1H, EIF4E2, MFSD6, ISCU, NAA38, CMSS1, ZNF302, CRIP2, CHCHD5, SETX, TSFM, EIF2S1, RNASEH2B, GON4L, RPP25, KCNK1, IP6K2, IGFBP4, SPTLC1, PPP1R13L, PRCC, MFSD12, SLC25A6, TXLNG, UBE2C, SSR2, PIH1D1, TRAPPC3, PSMD9, USP1, TOMM40, FN3K, VPS36, CCNB1IP1, CNN2, HMGN2, H2AZ1, VRK2, RPS13, ZNF22, PSMA5, THAP12, SPDEF, PPP4R3B, NDFIP2, COX5B, BRI3BP, NME3, NDUFA1, CCT7, NABP2, EEF1E1, ILKAP, NOL8, NPM1, RUVBL1, CREB3, SLC35B3, RPL10, PPP4C, RABIF, GMPR2, PARP1, RAB14, DPP7, SNF8, GPATCH4, PSMD6, CEBPZOS, COL6A1, TNIK, DNASE2, C15orf40, RSL1D1, NACA, CEBPG, RPL39, MRPL44, PHF5A, YY1, EMC6, SBNO1, STRAP, CHD1L, MAP2K1, GSTO1, TGFA, ADK, SMAP1, DSG2, MORN2, NUCKS1, DDX21, COX6B1, CSNK2B, CCDC57, URI1, MRPL33, ARF6, SUPT4H1, ANP32B, MPLKIP, NOP53, U2AF1, USP14, SELENON, TMEM14C, TIMM50, AAMP, KLK1, EMC4, TSR2, NUP58, STOML2, CCT5, MRPL57, BUB3, RNF113A, RANBP1, LSM4, SPRY1, RNASET2, MRPL22, RPS28, LSM6, BCL9L, SMC2, MZT1, RCC1, PPP1CC, GCSH, TRADD, ALKBH7, IFI16, POLR1F, SMC3, ZNF581, TXNDC17, CYTH2, YBX1, LDAF1, MYEOV, DYNLT1, ASH1L, TARS1, TMX1, PTPMT1, CEACAM1, PPP1R1B, PLD3, EPPK1, TRUB2, CSRP1, MT1X, THOC3, GOLT1B, LGALS3, NOL3, GSE1, RBM18, CTBP2, MITD1, PIM3, ASCL2, RALB, PACSIN3, MAPKAPK5, ANG, H3-3A, KDELR1, PER2, REXO2, UXT, NELFB, ZNF706, BSDC1, GNE, CNOT1, UQCC3, CCDC97, RPS11, DUSP2, SURF2, DHX15, PRSS21, NUDT5, LAMTOR2, DEDD2, MEAF6, NAXE, GADD45GIP1, COPRS, SUPT16H, XTBD1, FBXO7, TIMM9, HUWE1, DCTD, HMGB3, NKAP, FDPS, MTLN, SRPK1, SEC61G, COA8, LRP10, DHRS4, MINDY2, SDHB, CENPN, NANS, TMF1, FGFR4, MTA1, TRIM47, GRINA, S100A16, TVP23B, HNRNPM, NDUFAF4, ZNF576, APP, ANKRD27, UQCR11, SPINT2, TAF7, CXCL5, SREBF1, RGS14, CXCL1, DKC1, CRIP1, MRPS11, SUPT5H, FHL2, DEGS1, FAM114A1, VIM, PLIN3, IPO5, CENPX, EGLN1, TXLNA, GSDMD, SH3KBP1, XRCC6, RPL37A, MZT2A, CCDC85B, RAB10, GNPNAT1, TSEN34, TYMS, RPL7A, PPM1A, DYNC2I2, PKP4, MRPS5, ICAM3, NDUFA8, SNRPC, PCBP2, MAEA, YWHAH, CXCL3, PSENEN, CLDN12, COPS2, PCBP1, THAP4, DNAJC19, REX1BD, CMIP, EIF4H, MEMO1, CHIC2, RNF145, DYM, GCLM, PHLDA1, CALML4, TMED2, FMNL2, ATAD1, ZC3H15, ERGIC2, BOLA3, ITPRID2, CIAO2B, PRELID1, ZNF618, NOL7, DHX9, ARF5, ZFTRAF1, LRRC59, SERPINB5, ST6GALNAC1, EIF3D, TRIP6, LAMTOR5, PELI2, FSCN1, NRBF2, TLCD3A, MALSU1, LSM7, ZNF580, EXOSC8, GSPT1, NDUFB4, RUVBL2, MT1A, SF3A3, PTTG1IP, CKS1B, RPS14, HNRNPLL, VMA22, COX4I1, SND1, NOP58, CKS2, CRIPT, NUP62, DUSP23, INTS3, DHX30, TFDP1, PLEKHA3, SPATA2, HDLBP, NRBP1, ZNF524, SRM, PSMA6, ABHD11, ILF2, TMEM87A, RPS15, MRPL16, MRPS35, HIKESHI, KLK8, GBP4, RABL6, MRPS26, PGLS, ATL2, OST4, CCND1, TM2D1, STXBP1, GMNN, EEF2, CIC, DRG1, RAB34, ECPAS, NOLC1, UFC1, VDAC3, PPP1R7, DNTTIP1, RPP25L, EBNA1BP2, PSMD10, COQ10B, STMP1, CITED4, PGAM1, KXD1, BID, NR1H2, DRAP1, RHOB, CDC42EP4, COQ4, CLPP, PSPC1, MICOS10, INO80C, PSMA7, ICMT, USP9X, PTMS, R3HDM1, SMIM26, ARF3, UHMK1, ORMDL1, RGS3, UACA, TMEM109, BRCC3, SRP14, SRP19, MRPL35, NDUFV2, BLOC1S4, DCAF13, BAMBI, SOCS6, BST2, RPL7, PDCD6, KATNBL1, BABAM1, PAM16, C5orf24, PSMB4, NQO1, C9orf78, RBCK1, GPX4, ZPR1, TPRKB, RPLP2, NDUFA10, UBE2V1, TPRA1, ATP5MC3, APPL1, MSL3, HLA-DRB1, UBE2I, ACBD6, RNF126, SNRNP200, CXCL16, FAM174A, LBR, THOC6, WDR5, WDR45, LONP1, TMEM222, BCCIP, PMEPA1, ATAD3B, UQCRQ, CREB3L4, GRPEL1, UNC45A, REPIN1, YY1AP1, BBLN, MIMS2, PSMC4, OPLAH, UBFD1, BPNT2, EFNA4, RPL36A, GPX2, USP12, TUBB4B, XPO6, SLC3A2, SFXN1, JTB, UBE2M, EFTUD2, AKIP1, EIF2S3, ASNSD1, CDC50A, TRIM15, MIF, S100A6, MBOAT7, RPS12, ALG13, HIPK1, SEMA4B, PRRC2B, EMC8, TUBB2A, ALG2, TXNL4A, UBA1, CMPK1, YIF1B, CTSB, LY6E, LENG9, TST, TRIAP1, SH3BGRL3, NOA1, B2M, COXFA4L3, PSMB10, MAL2, TLNRD1, CNP, AATF, NMU, PLSCR1, RNASEH1, HLA-B, SNRPF, TMEM106C, COPB2, ADAP1, LTBP3, IFNGR2, GLRX2, GPC4, RPL22L1, UBXN4, TIMM23, PLBD1, RNF114, CHMP2A, RPL22, CAMLG, SLX9, RPS8, NR4A2, PDAP1, DHRS4L2, SCD, MRPS15, ELOF1, GGCT, RPS3, GYG1, ELAVL1, RP9, SLC1A1, GET1, XIAP, NUBP1, GTF2A2, PPP1R14B, OVCA2, RNPEP, ADPRS, G3BP1, ACTN4, NT5C3B, TRAP1, HNRNPH2, SDHA, ANKRD10, YKT6, EHMT2, HNRNPL, LPGAT1, PSMD11, AFMID, RPL14, ACOT7, ERCC1, TAF1, OGT, PIN4, RASSF1, TEAD4, SOX9, RPL37, PREPL, PHB2, HMGN1, ARRDC3, SRP9, PCYOX1, PCID2, CYB561, EIF2B2, UBAP2L, SSBP1, IRS2, PDCD2, ADRM1, PSMG2, NTHL1, TESC, LLPH, VDAC1, ANXA13, HNRNPUL1, CARD19, ETV6, YBX3, GPRC5A, BZW1, SLC7A1, BCL3, DDX18, MAP3K2, TNFSF10, MTIF2, GRWD1, TAF6, TMC6, NBEAL1, CNOT11, EEF1B2, LIG1, DARS1, KCTD20, FAM174C, TMEM38B, HSD3B7, RPS16, GPI, PYURF, TMED9, RAD21, POLR1C, NAB1, GPR107, C2orf68, TMEM106B, UQCC5, TNIP2, TMEM115, PKD1, PTCD3, XPO1, PAFAH1B3, MT2A, PLXNA3, TKT, TSN, MAD2L2, ANXA2, TXNIP, RWDD4, KHSRP, LRRC26, RHOC, MRPS9, SCAMP3, MAGOHB, RPL23A, ACOT9, TBC1D9B, TM4SF1, SEC16A, PRPS1, ISOC1, PRKCSH, PAIP1, PON2, POP7, PSMB3, SMIM12, HSD17B10, PIWIL1, PRPF40A, RPF2, E2F4, UBE2N, PDCD5, MOB1A, ZNF296, VRK3, SAP18, MRPL50, LSM2, ARRDC1, MORF4L2, CDC34, DGCR6L, KPNA3, TRAF7, DDX49, NBL1, LSR, FUBP1, PRSS22, CERS2, LRATD2, PSMB9, MAGOH, UBE2L3, SNW1, SDHAF3, PAK2, UBA3, BOP1, RPUSD1, RBM7, CASP1, DCAF10, NNMT, SLC25A39, C19orf53, KDM1A, MRPL9, YIPF4, SNRPD1, SOD2, SPTBN1, FTH1, POLR2D, LYN, ARF1, CAP1, RNF167, U2AF1L4, GALT, RRP1, THOC2, NUDC, ADI1, SNRNP40, PSMC1, RPLP0, ARL4C, PATL1, NUCB1, CCT6A, MMADHC, RWDD1, ZNF593, SLBP, ALDH9A1, RCC2, BRD7, NELFCD, TUBB, TK1, NPAS2, PRXL2C, ASAH1, VDAC2, MYDGF, TPM4, TRIM26, SYNE4, PPDPF, USB1, CEBPD, DERA, RPL28, TSR1, RPS23, CRB3, UBAC1, SLC10A3, HOXA10, NPDC1, HEBP1, TRMT10C, GTF3C2, IAH1, SUGT1, BACE2, MCM3, NIFK, VBP1, ZNF146, TRAPPC2B, ATP6AP1, PRRC1, PPIG, MAST2, CHPF2, TBCA, TM9SF2, S100A10, KHDC4, BRD3, DNAJA2, PDZD11, DLG3, JOSD2, ZG16B, ITM2C, CCDC47, PRRG4, PRDX4, LAS1L, GEMIN7, BTF3, RNF115, CFLAR, CIAPIN1, HMGN3, BCL2L12, PPP1CB, ATP6V1G1, RBBP7, NAA20, SNRPG, ZNF770, GNB2, HINT1, SLC25A1, TJP1, UBD, MGST3, SHB, RPL35A, MRPS16, COPS6, HSPE1, ATP6V1F, MED4, LAGE3, CHAC1, DGUOK, EFNA1, SUMO3, PCGF1, MAX, C15orf61, PEPD, RPL30, KEAP1, MRPL20, APH1A, CENPM, ALG5, EMC10, MT-ND2, VKORC1, ICAM1, RPL32, REEP5, GDI1, BHLHE40, IARS2, PSMD2, SYBU, TNFAIP2, SNX3, ISOC2, RPIA, PSMD14, BCAM, TXN, HOXB7, SNRNP27, PRPF38A, XRCC5, LTBP4, PLOD3, DNAJC10, STMN1, COG3, GAR1, ELK1, BAZ1B, CNN3, POLR2I, DDX1, SF3B3, EIF3I, CRTAP, TMEM43, METRN, UBE2B, MTX2, B4GALT3, CD47, YIPF3, SMUG1, SLC35F5, SLIRP, GHITM, DUSP4, EOLA2, NDUFAF2, BSG, CARD16, RALA, PRPF19, RPS27A, PDS5A, PYGB, TOMM22, NET1, NDUFB3, ADH5, C19orf25, GGCX, TMEM183A, KCNK6, FBXO25, FCGBP, RBMX2, SNRNP70, EIF3F, ARL5A, UBQLN4, OAZ1, TSLIG3A, ATP5MC1, SPTAN1, UBE2D2, CXCL2, CUX1, AJM1, KHDRBS1, NELFA, CLDN4, SMIM15, ZNG1B, SRP72, DAP3, FUNDC2, KCTD13, EIF5A, SDC4, TOR3A, MED30, POLR2F, HLA-DQB1, FAM162A, COX14, NDUFB6, COMT, SRRM1, PSMG1, TMA7, SLC66A3, RAB13, CEACAM5, SMC1A, KLF10, ZFAND5, POMP, MGAT1, SAPCD2, RPL15, CUL3, GJB3, NOP14, RETREG2, TCF3, TPM3, NXT1, U2AF2, SNRPD2, NSD2, ATG12, RPL35, PTPA, PAXX, TYW3, RMDN3, KLF3, BCAP31, HLA-E, LSM12, HPRT1, STMN3, C9orf152, ARPC3, RPS19, ARPC1B, TIMM13, RNF130, RPP21, MRPS14, FOSL2, PGRMC1, ARL2BP, CASP4, SLC15A3, TACC1, PAQR4, BIK, OGFR, ISYNA1, SDHAF1, ARMCX6, GTF3C6, HSPA9, BNIP2, CHPF, GATAD2A, GLRX, PRRC2A, KRTCAP2, MUC12, UNC119, IVNS1ABP, UNC50, EPHB4, MCUB, HAT1, VOPP1, PES1, KIF2A, ATP6V0B, ANXA3, PCNP, PEBP1, UBE2J1, SPNS2, RPN1, DUT, EGFR, RMND5A, CHURC1, FBL, MET, IGBP1, SAMD1, PRKRA, PPA1, ARPP19, AUH, ZCCHC17, MACROH2A1, RPS4X, MAD2L1, STEAP2, RPS24, SSB, INTS10, NT5DC2, BCL7B, PHF6, RPL13A, FXYD3, CNPY3, APMAP, GBP2, PRPF31, RPL4, PUM3, S100A4, AKT1, PSIP1, VPS4A, PTTG1, CD44, AMZ2, IGSF8, RNASEK, DCAF12, GSTM4, JPH1, IDH3A, RIDA, LCMT1, METTL5, HSPD1, C8orf76, POF1B, CDH1, PSMA3, KPNA6, RPS18, CLDN3, RRP1B, RFX5, KPNB1, THOC7, KDSR, DPM3, PDHX, SNRPA1, NDUFC1, ZNF664, NDUFA6, TPD52L2, ZDHHC24, GMFB, FUT3, DPP4, CHTF8, MYH14, NUCLEOLIN, RPL27, MED10, TOP2B, SOWAHC, NUPR1, GFPT1, RDH14, SLC25A5, LAP3, FAM221A, DST, CAVIN3, IFT22, UBE2A, DENND1A, TGFBR3, ABCA2, PNO1, TSC22D1, SIAH2, DCAF7, MYL12B, AIFM1, ALKBH5, TFB2M, MRRF, SERPINA1, PARP9, MYO1E, TSTD1, ITGA2, XRCC1, TBCB, ESD, PYCR2, EMSY, AHR, ZNF32, LTAP1, COA5, MTPN, PSMD3, NOP16, SHC1, COA1, SQOR, AKT2, CCNQ, IMP4, TGM2, C1orf174, ODC1, IFT25, AP2S1, RBMX, UBE2Q1, RABGGTB, CKAP4, BLVRA, TIMM17B, ACTN1, NRARP, CBFB, PIN1, DCUN1D5, TSPAN13, SIGMAR1, HMGB2, STARD7, MRPL30, SSU72, TP53I11, PTRH1, SPSB3, HADHA, MEA1, MDH2, TIPARP, LITAF, SLC35B2, FBXW2, ODF2L, EIF2B4, MED28, UCK2, YWHAQ, MARVELD3, MTDH, MRPL41, NPRL2, UBA52, SAT1, H2AZ2, GIGYF2, TOPBP1, MAPK1IP1L, BUD31, NTMT1, TMEM14B, HCCS, DNAJC15, EXOSC3, CDC42SE1, METTL21A, FNTA, DNAJB2, ARPC2, NIP7, CLRN3, NOB1, LAPTM4A, TFE3, MRPL19, RAB22A, PABPC1, PSMB5, COA6, TWF1, SF3B4, EEF1G, KRT10, MSANTD3, MANBAL, AHNAK2, MUC1, ZNF749, RTCA, TFF3, TFPT, MCM7, SKIC8, API5, LDHA, EML2, PDZK1IP1, SMS, CHCHD6, CKLF, SUCO, MYADM, DESI1, MKI67, MIB2, GAPVD1, APOO, PRELID3B, PRDX3, TAF9, SORBS3, LMNB2, TCEA1, GCNT3, ANP32E, NDFIP1, DHRSX, DAXX, ZNF224, RPL18, DEF8, LSM5, RBM10, ACP1, GRAMD1A, XPOT, CARMIL1, PTMA, CLDND1, PPP6R1, ERRFI1, SYNGR2, FASN, UQCRH, PPIA, LIMS1, IFT57, TUFM, LSM1, IFT172, SOCS1, KRR1, RPL19, RAB40B, TPRN, PPID, HNRNPA3, MYL12A, ADISSP, KRTCAP3, GMCL1, EIF4B, NME2, DPH7, CDKN2A, GNG10, YIF1A, BOD1, GUK1, RPSA, MRPS17, RAB5IF, TMSB10, AGAP3, SERTAD3, NUBP2, MED8, RIPK2, PSMA1, UCHL3, RBIS, COX7A2L, C9orf85, FLYWCH2, ERF, LMO7, UTP4, SREK1IP1, TRIP10, RPS2, PNPT1, NUDT19, ARF4, EIF2AK2, WEE1, ADGRG1, ATP5PF, AGPAT2, PCCA, EXOSC7, SEC61B, DDX54, ARLN, MARCKSL1, TM2D3, KYNU, GBP3, SMIM10L1, S100A2, CENPW, MTA2, GALNT3, NECAP2, RUSC1, GLRX3, FLNA, HLA-DMA, CD9, PLEKHB2, IER3IP1, ANAPC11, SORL1, ST13, NFE2L3, MMP1, UBE2R2, DTYMK, STAT1, CIAO1, RBM38, LPCAT1, RPL34, PSAT1, COX7B, CLNS1A, VMA21, MRPL55, LARP1, LRRFIP1, PSMG3, GCFC2, ZDHHC7, PCNA, RPLP1, UPP1, TXNDC12, IFITM1, JAG2, B4GALT5, EMP1, DNMT1, DNALI1, NAE1, DBF4, WDR43, CDC25B, PDXK, NUDT15, CMC2, RNF7, APEX1, CAMK2N1, TUSC2, MRPL17, IL13RA1, NOP2, ARHGAP35, MCTS1, H3-3B, NT5E, MRPL15, DYRK4, SERINC2, NDUFB11, REG1A, SLC31A1, BCS1L, OTUD5, ISCA1, KRT18, BCAR1, RPS15A, RNPS1, PLAA, SLC38A1, ITGA6, COX7A2, PAK4, RTKN, GRHPR, C12orf75, JPT2, ORAI1, SDF2, THRAP3, ACTL6A, DBNDD2, PFN1, TBL2, NFKBIA, NDUFAB1, OSTF1, HMGA1, EBP, TMEM98, PLEKHS1, WDR83OS, VIL1, ADGRG6, CYB5B, RPL26, TAP1, LGALS2, SIVA1, POLR2J, CTSC, USP10, WDR45B, CRTC2, ANKRD39, SURF6, ERH, PPP6C, SH3YL1, DYNC2I1, MTAP, SUN1, SGTA, CFAP36, MLXIP, AURKAIP1, SMARCA4, HNRNPK, MROH6, TOMM20, CFAP298, DENR, MRPL13, SMC4, LSM14A, EVA1C, PDCL3, UPF3B, SERTAD1, CUEDC2, STRN4, FOSL1, UBA2, TMEM147, SLC30A5, PREB, MUC3A, TRPS1, RAB20, ATP6V1C1, SDCCAG8, SHMT2, CDC26, STX3, PDHA1, NINJ1, HLA-DMB, KDM5C, SNRPB, TRMT6, TSPAN3, ADGRE5, CASK, PELO, EPCAM, RNF139, ANXA1, MFF, CD99, RABAC1, CSNK1A1, HMG20B, TMEM70, IFITM2, GAPDH, ACTR1B, MRFAP1, COX8A, MAT2B, ZFP36, MRPL36, SERP1, CREG1, FBXO6, SCO2, PDE6D, ZDHHC1, TCERG1, KLHL21, MCFD2, ALDH1B1, PTRH2, BCL7C, ERCC3, NOSIP, CLDN1, ARMC10, COPS9, CAVIN1, CCNG1, SFN, ZNF600, DNAJC12, CSTF2, CLPTM1, RPS27L, CD2BP2, CORO1C, EHF, PSME4, PTGES2, EIF2S2, RAB25, CCL20, PPA2, BOLA2-SMG1P6, CHD1, COX6A1, C18orf32, SLC75A1, ETV5, EIF3H, ATAD3A, NUDCD2, TRIM11, CRAT, LYPLA1, VCP, DDT, SET, CLTA, MCRIP2, KIF9, SPRY2, MRPL37, NDUFAF6, SOCS2, GANAB, C1GALT1C1, AGTRAP, SNAPIN, RPS10-NUDT3, SCNM1, AHCY, ADIPOR1, NLRC5, TSEN15, ACYP2, TIMM17A, PSMA2, NSUN2, ASPH, ACOT13, MRPL34, STK25, MPG, LAMC2, STK40, MRPL3, CAPZA2, PTOV1, SNU13, RAD23A, ATG101, NOTCH1, RPS21, METTL26, GOLPH3L, SLC25A33, DIS3, PICALM, PRADC1, RELB, YDJC, ZFAND6, TMEM167A, NUDT2, SPATS2L, QDPR, HAGHL, DAD1, GPR35, POLR2C, CHCHD3, ATP6AP2, MUC2, RAN, PLAUR, GEMIN8, UBQLN2, SEH1L, KRT8, SPINT1, JAK1, NOP10, ALYREF, RPL24, CEACAM6, PQBP1, ALDOA, GFER, ZBED11, COPZ1, VPS72, HK2, PSMB6, MLST8, TAPBP, DR1, RPL21, SMC6, UBL5, GLG1, IRF6, ORC4, STEAP1, ARPC5, AKT1S1, FH, PSME1, TMEM161A, ENO1, HSBP1L1, NMI, HES4, NUTF2, DESI2, RPS7, NEK6, COX16, HPF1, RPL36, GOT2, PAICS, GOLPH3, ADAM10, GNPDA1, TMEM127, ZC3H8, CAPNS1, MRPS34, MRPS30, GMPS, CHMP5, TSPAN8, GOLGA5, AGO2, USF2, WARS1, RPS5, ANXA7, CMC1, CSNK1E, SLC6A8, UBE2L6, UBE2E1, DAZAP2, CLMN, PGGHG, PSME2, WNT10A, CD55, UBQLN1, MRS2, TGIF1, RPL17, MYOF, CD46, HLA-DQA1, RPL29, ECT2, DYNLT3, PRMT1, MAP1LC3B, ZNF598, TOMM70, RIPK4, PPP2R5C, CNBP, VCF2, UBALD1, LYPD3, MAF1, C1D, CDC20, SLC37A1, SNRPB2, GSKIP, FBXW5, PERP, PPP4R3A, SLC39A1, PPP2CA, SMU1, FUBP3, ITGB1BP1, STX7, HNRNPA0, SLC50A1, NDUFA12, RPL31, RPS3A, TIPRL, LSM10, LRRC42, RNF149, CENPV, TUBB3, PDZD8, PYCR1, BCAT2, JKAMP, SPTSSA, CARM1, FUCA2, PRDX2, GTF3A, ATP5MK, PIGC, TPGS1, UBE2D1, MECP2, CETN2, TACO1, MTHFD2, ZNF28, FKBP10, ANKZF1, FEZ2, SLCO4A1, DNAJC2, MPHOSPH6, TMEM170A, MYC, EIF3M, RNF187, RPL9, DDA1, SMYD2, BBC3, SNX17, EIF3E, VWA1, YAE1, EGLN3, ADAM15, BET1, MUC13, SNX10, POLE3, RNF4, SLC25A11, EEF1A1, MRPL45, UQCRFS1, RNF44, HLA-C, HMCES, SRSF10, SP140L, XPA, ISCA2, RCN2, RBM8A, RGS10, DMKN, TIMM10, JMJD8, THOP1, RPL13, AOPEP, HCFC1, ESYT1, NOXO1, PKM, ZNHIT3, SUMO1, GINM1, HMGN4, TNFRSF12A, NDUFA7, TMEM126A, PSMB7, WRAP73, ESYT2, PPIH, IGFBP3, CLDN7, MCUR1, DNAJC9, MSRB1, SMNDC1, ATP6V0C, HDAC1, MRPL4, RPL8, NONO, FKBP4, LYSET, UTP11, ARPC5L, POLB, CD2AP, POLR2E, CDC123, MRPL39, PLA2G12A, B9D2, MTIF3, BROX, PARP3, HLA-DRB5, ANAPC1, SLK, MEF2D, OLA1, LENG8, COA4, CCT4, MRPS18C, ECH1, YTHDF2, SLC38A5, SLC2A4RG, MKRN1, PCMT1, NDUFV3, GLRX5, MRPS23, YIPF6, IER5L, SNTB2, AP3S1, RPS19BP1, KRCC1, HDGF, HS3ST1, ETHE1, RTN4, UBE2F, TPI1, ETS2, SLC25A3, CAPZB, ACTR3, NOC2L, SINHCAF, SOD1, PPP5C, TMEM171, ADAR, POLR1D, UFD1, HES6, FAU, DDOST, SPIN1, POLR3K, SPG21, PPP1R35, LRFN4, SFT2D1, RPS25, MZT2B, KMT2B, TAF12, MIDEAS, ERVK3-1, SLC7A5, EIF3L, CNIH1, ATXN2L, NPM3, NENF, ACYP1, ANXA5, KDELR2, MAPKAP1, SERF2, PAPOLA, ACBD3, IFITM3, SMARCD2, IGFBP2, TRMT112, UBE2S, BTF3L4, NFYC, SMARCC1, CALM3, SLC2A1, FTSJ1, PIGF, ERLEC1, CIZ1, ARL3, HSBP1, STUB1, STAMBP, AK6, CDCA7, SF3A2, KLF4, VKORC1L1, GBP1, SUB1, HNRNPA1, SEM1, IFI6, PGP, SRSF9, MTHFD2L, TNS4, RLIM, RPL26L1, PPT1, UXS1, HSF1, AGR3, GMDS, CHCHD2, TAF2, CCDC59, TEX264, ELAC2, WDR18, UBL7, CYBC1, C1orf35, SWI5, CDK4, USP39, SEC22B, ZFAND1, CDKN2B, NAA10, SYPL1, ZCCHC7, VASP, FAM168B, AUP1, CYRIB, VSNL1, TRPM4, ZNF428, HAGH, MMGT1, POLR3GL, ATP1B3, NOAZFP, SLC25A43, MTHFD1L, GRSF1, DEFB1, PCGF5, NAPG, ATP5MC2, ZNF83, CD74, AKIRIN2, SVBP, SMAGP, PIGH, LYAR, TMEM208, ATP5F1B, TSLIG3C, RPA2, BRIX1, TMED3, SURF4, KIAA2013, MYO5B, TPT1, RAD23B, H2AC25, PHLDA2, TIMCC, PPP1R37, CRYL1, ARL6IP6, SKI, MIEN1, PLS3, FTL, SAE1, CDKN2AIP, MUC4, DYNLRB1, HDAC2, RRP12, ERO1A, MCEE, BCAS2, P3H4, UFM1, CDC42EP5, LYSMD2, MRPS12, DUSP10, CD320, HSPBP1, RAC1, SLC25A38, NCK2, HIGD2A, SYK, PRMT5, FBXO32, UBE2J2, NECTIN2, MCMBP, RNF6, SLC27A5, EIF1AX, TEAD2, UQCC4, B3GNT2, RHOA, SEC11A, RAB1A, LSM3, IER3, IDH3G, HLA-DRA, ONECUT3, LGALS1, FBXO34, C8orf33, CANT1, PDLIM2, SAMD4B, WIPI2, DRAM2, ZNF511, B3GNT3, SH3BP4, HNRNPR, PLP2, POLDIP2, ZNRD2, SF3A1, RPL5, TMEM50A, SURF1, PSMD4, HDAC3, SDR16C5, ESPN, GID8, CALM1, UBE2V2, SIRT1, ERI3, TAGLN2, MAFK, S100A13, TMEM123, PRDX6, SIKE1, GATAD2B, GALNT2, KCMF1, MAP3K20, PMPCA, RALGDS, FLAD1, PLEKHA1, NUP214, TMEM18, FTSJ3, GPS1, TMEM185B, SUMO2, SLC25A32, PNPLA4, CNOT9, HMGB1, ZNG1A, MYCBP, CEP20, MAP3K8, HSPA5, TIMP1, NBN, NGRN, EID1, EMD, GON7, TRIB1, EXOSC4, ZNF574, TMEM176A, EIF2AK1, POLR2K, CTSS, MISP, TMPRSS3, SPR, ABT1, CIB1, H2BC12, CDC42EP1, PRAG1, ITGAE, BCKDHA, TMEM39A, TERF2IP, ANTKMT, PBDC1, PSMA4, NCEH1, SMG7, TCOF1, PSPH, CAST, IMMT, ENY2, SNRPE, PTGES3, FAM50A, RBM17, GABARAPL2, NSFL1C, H1-2, CHTOP, MOB4, MRPS6, DYNC2LI1, PTDSS1, TOMM5, SSNA1, ATF5, SNRNP25, DHFR, FUS, SIK1, ELOC, MLF2, UBL4A, LEPROTL1, ZNF703, ACAA2, NMRAL1, NME1, LDHB, PSMB2, UTP14A, RRAGA, PARD6B, SH3BGRL, MRPL51, SLC35A2, ZNG1E, RCN1, CCT2, EIF4EBP1, HAX1, DPM2, AIDA, RACK1, PSMD7, MRPS24, DEDD, NEDD8, JAK2, CCT8, CCAR2, SSR1, TBC1D8, PSMB1, YPEL5, MID1IP1, EMC7, CARHSP1, PARK7, PPP3R1, SEC13, PSMG4, MRPL58, HNRNPF, HNRNPC, PPP2R1A, PPIE, REXO4, VAMP3, SMARCA2, NIBAN2, FAM199X, PIEZO1, HLA-DPB1, RPL18A, AP2A1, TSSC4, H2AC6, TOR1A, TRIR, RPL7L1, MRFAP1L1, CXCL8, BCL10, MRPL43, PTP4A1, C1QBP, AFTPH, NUDT3
Column: mmc1.xlsx-Supplementary_Table_1-Unnamed_7

Genes (5): FBXO6, RMND5A, EPHB4, LPGAT1, SORBS3
Column: mmc2.xlsx-Sheet1-Supplementary_Table_2_Determining_Causality_Between_Markers_and_Gastric_Cancer_through_Mendelian_Randomization; mmc3.xlsx-Sheet1-Supplementary_Table_3_Sensitivity_analysis_results_of_causal_effects_between_markers_and_gastric_cancer

Paper: PMC12494826
